Paper: PMC5431337
Gene lists read by software from the paper's tables and supplementary files (Rummagene). Names were converted to human gene symbols, whatever the organism studied; row order is not kept.

Column: ol-13-05-3369.nxml--Gene
Caption: I Master mix (Roche Diagnostics GmbH) and 0.1 µM of the corresponding primer pair (**Table II**)  Primer sequences and qPCR conditionsSTSHSD3B1CYP19A1ARPELP1CREBBPNCOA1NCOR1NR2F1GUSBPBGDB2M
Genes (12): AR B2M CREBBP CYP19A1 GUSB HMBS HSD3B1 NCOA1 NCOR1 NR2F1 PELP1 STS
